Paper: PMC6387927
Gene lists read by software from the paper's tables and supplementary files (Rummagene). Names were converted to human gene symbols, whatever the organism studied; row order is not kept.

Column: fbioe-06-00183.nxml--Column
Caption: The set of four inoculated columns depicted in **Table 3**  Experimental conditions utilized in the bioleaching studyC1C2C3C4C5C6
Genes (5): C2 C3 C5 C4A C6
